Gene lists read by software from the paper's tables and supplementary files (Rummagene). Names were converted to human gene symbols, whatever the organism studied; row order is not kept.

Genes (12): ALDOA ENO1 GAPDH GPI HK2 LDHA PFKL PGAM1 PGK1 PKM SLC2A1 TMEM45A
Column: 41420_2025_2336_MOESM1_ESM.docx-2-Gene

Paper: PMC11799145
